Paper: PMC9008048 (part 5 of 5)
Gene lists read by software from the paper's tables and supplementary files (Rummagene). Names were converted to human gene symbols, whatever the organism studied; row order is not kept.

Column: 41467_2022_29516_MOESM6_ESM.xlsx-Sheet1-Unnamed_9
Caption: DC were necessarily selected (Supplementary Fig. 7). We identified 882 differentially expressed genes (DEG): 6**3**  Supplementary Data 3
Genes (252): ABHD12, ABTB2, ACE, ACHE, ADAMDEC1, ADORA2A, AGAP3, AGRN, AICDA, AK8, AKR1C1, AKR1C2, ANKLE2, ANKRD1, APOO, AQP9, ARAP2, ARHGAP20, ASXL1, ATF7IP2, ATOX1, ATP10B, ATP6V0D2, B4GALT5, BAALC, BCL2A1, BHLHE22, BMP10, BTBD7, BUB3, C1QTNF1, CAMK1G, CCL2, CCL20, CCL7, CCND1, CCR7, CCSER2, CDCA4, CELSR1, CFAP46, CFAP70, CGN, CHAC2, CHMP5, CHST7, CILP2, CKB, CLCN6, CNMD, COL17A1, COL5A3, COXFA4L3, CRACD, CREG1, CRISPLD1, CTHRC1, CXCL1, CXCL6, CXXC5, CYP1A1, CYP27B1, CYP7B1, DDX60L, DNAJB4, DNAJB6, DNAJC5B, DNAJC6, DNHD1, DPP9, EBF4, EBI3, EDARADD, EFNA5, EHD2, EID3, EMP2, ENTHD1, EOGT, EPOP, ERO1B, ETV3L, EXT1, F10, FASN, FAT2, FBRSL1, FBXW10, FBXW5, FCRL4, FGF2, FLCN, FNDC4, FSD1L, GAL, GCGR, GCKR, GCNT4, GFPT2, GGH, GJB2, GLS, GPR132, GPR137B, GPR3, GUCY2F, HAMP, HASPIN, HIVEP1, HSPA12A, HTR2B, IDO1, IFNAR1, IGDCC4, IGF2R, IL10, IL12B, IL23A, IL36G, ITGAE, ITGB8, JCAD, KCNN1, KCP, KISS1R, KY, LACTB, LAD1, LAMA5, LAMB1, LAMP3, LPAR4, MACC1, MAP3K14, MARCKS, MARCKSL1, MAS1, MED13, MELTF, MEP1A, MICALL2, MLLT6, MMP7, MREG, MROH1, NIBAN1, NINJ1, NISCH, NMB, NQO2, NRXN2, P2RY10, PBX4, PDCD1LG2, PERP, PGAP1, PKN3, PLAT, PLCL1, PLEKHM2, PLEKHM3, PLIN5, PLXNA3, POPDC3, PPP1R15B, PRRT3, PRTFDC1, PSMA5, PTCHD1, PTGDR, PTGIR, PTPRJ, RAB8B, RAB9A, RASL11A, RDX, RELB, REM1, RFTN1, RFX8, RGL1, RHCG, RHOF, ROR1, SCD, SCIN, SEMA3A, SGPP2, SGTB, SHF, SHISAL1, SLAMF7, SLC35E3, SLC41A2, SLC43A2, SLCO3A1, SMG1, SMIM3, SMO, SOD2, SPTA1, SRGAP1, SSTR2, ST6GALNAC2, STAT4, STK4, SVEP1, SWAP70, SYNPO2, TBC1D13, TBC1D30, TEKT5, TFPI, TFPI2, TICAM1, TMEM119, TMEM120B, TMEM123, TMEM140, TMEM14B, TMEM163, TMEM63B, TMOD1, TNFAIP3, TNFAIP6, TNFRSF9, TNIP1, TNNI1, TNS3, TOMM34, TRAF2, TRIM16, TRIP10, TSPAN33, TSPAN7, TVP23A, UBR4, UPB1, USP12, VSTM4, WDFY1, WDR33, WNT10B, WNT5A, ZBTB17, ZCCHC2, ZER1, ZFHX2, ZHX2, ZNFX1, ZNRF1, ZNRF2
